Paper: PMC11915040
Gene lists read by software from the paper's tables and supplementary files (Rummagene). Names were converted to human gene symbols, whatever the organism studied; row order is not kept.

Column: OncolRes-33-50125-s002.docx-0-Genes
Genes (56): ACADL, ADH4, AFM, ANGPTL3, ANO1, ART4, C8B, CCL2, CD247, CFHR4, CYB5D2, CYP2C8, CYP4V2, DHRS1, DPYS, ETFDH, F9, FBLN5, FBP1, FGA, FTCD, GHR, GIMAP7, GLUD1, GPHN, GZMK, HAO1, HAO2, HCLS1, HERC5, ID1, IL18RAP, ITIH1, LCAT, LIPC, LPA, MST1, NOSTRIN, PROX1, PROZ, RBP5, RNF125, SERPINA3, SERPINA4, SLC10A1, SLC22A1, SLC22A25, SLC27A2, SLC2A2, SLC38A4, SORBS2, SPP2, STEAP4, TAT, TTR, UGP2
